Paper: PMC6269530
Source: Rummagene, which extracts columns of genes from supplementary tables. Genes are given as human symbols even where the study used another organism, and not in the table's order.

Column: 41598_2018_Article_35759.nxml--Gene
Genes (9): ITGAM IL6 CSF3 ADIPOQ TNF LEP IL1B PLAUR CCL2
